Paper: PMC12015381
Source: Rummagene, which extracts columns of genes from supplementary tables. Genes are given as human symbols even where the study used another organism, and not in the table's order.

Column: ANIE-64-e202408701-s001.xlsx-HEK_data-Gene
Genes (2155): RRBP1, MAPK14, MRPS22, EIF4A3, CHORDC1, PFN1, HNRNPH3, AP3M1, ILF2, ZW10, JMJD6, DERL1, CCT7, DUSP3, MSH2, HMGB1, PAK2, M6PR, GMFB, FH, SMARCE1, SCRIB, PGM3, MYL6, USP5, IMMT, UBE2I, EPHX1, PRMT5, RRS1, NELFB, KYAT3, MRPS33, DAZAP1, LCP1, ESYT1, CLTA, LMNA, AP2S1, TWF2, HSPA14, BTF3, HPCAL1, RALY, DDAH1, DDT, ICOSLG, EDF1, LSS, SCP2, RTN4, ACTG1, SGTB, ACOT7, RHOG, ACP2, NUDCD1, RAD21, BAG2, AGPS, G6PD, PABPC1, EIF1AX, LDHB, ALCAM, ATP5IF1, CELF1, TGM2, NUDCD2, PGD, PSMC5, APEX1, PNPT1, CAPZA2, NACA, RSU1, EXOSC2, SUCLG2, ARHGAP1, ALDH7A1, SERPINB1, EIF4A2, PIP, USP14, CRK, TUFM, LAP3, EIF2B2, SYNCRIP, SNRPA, PYGB, TIAL1, NPEPPS, OSBP, UQCRFS1, PLRG1, MRTO4, RANGAP1, CTNNA1, TRAPPC3, REEP5, RAB27A, ALDOA, ECI2, EBNA1BP2, RPL36, COPS7A, LSG1, ACACA, GCSH, TCEA1, SERPINB6, COXFA4L3, FERMT2, STON2, DRG1, MRPS17, LSM2, DPP3, RPS2, STAT3, CYRIB, HNRNPH2, PPP2CB, ZNRD2, LRBA, RDX, PDIA4, SF3A3, RPS13, THOP1, RBM17, ZNF185, PLOD1, NIT2, SH3BGRL3, ACTL6A, EIF4G1, PDCD1LG2, PGM1, ACIN1, EIF3CL, MRPS2, CSTF1, POLR2C, CSNK2B, PLS1, PTGR1, SNAP23, PABPN1, RAC2, HMGA1, MPP1, UBE2M, TMPO, UCHL5, EIF3K, DNAJA1, DTYMK, UBR5, FUS, TMED10, AK6, CD2AP, YWHAG, LONP1, ABCE1, FN3KRP, TRIP6, HUWE1, ANLN, CPOX, ATP6AP1, COG3, TSR1, AKR1A1, MMP14, POLR2E, TCOF1, TRMT112, DDX17, VPS35, KIFBP, LASP1, DLAT, PSMC2, PFDN5, MSH6, PRPF4, SPTAN1, PPIB, DCTN3, FKBP1A, JPT1, UFM1, SNRPA1, CTSZ, CBX3, ARMC10, GOLM1, GATD1, GM2A, ATG3, ACADVL, CASP14, PAIP1, ARG1, GARS1, SPTLC1, ICAM1, STRAP, UBA2, TPM3, ANXA4, TMED7, LLGL1, EMC1, RPP30, CALU, RAB1B, STK26, EEF1E1, POR, POLDIP3, PREP, PGAM1, UNC45A, STX4, ARF4, TARDBP, DNAJC9, TCERG1, ACTR2, YTHDF2, PPP5C, CLPTM1, AP3S1, VCL, BAG3, RPL13A, PDIA6, SQSTM1, SET, PRPF19, GFPT1, LARP1, TMX2, MYBBP1A, GBP1, HYPK, GNA11, ACBD3, IPO7, GART, NEDD8, CHCHD3, COLGALT1, SRPK1, MRRF, SERBP1, A2ML1, PAAF1, PDE12, PHPT1, EIF2B3, RPL32, NDRG3, PSMA2, METAP2, TMUB1, SRPRB, PUS1, CAPG, PSMB7, TYMS, NECAP2, BRIX1, PRPSAP2, OXSR1, SMU1, RAN, TIMM44, CCDC124, PRAF2, RNPEP, SARS1, PRDX5, QARS1, ETF1, MCM4, DDX47, ACAA1, DSG2, DNM1L, CTNNB1, FHL2, ANP32E, DAD1, CEP41, GSR, RBMY1B, CCT4, CD81, RPL24, UBE2G2, KTN1, CHP1, RRP12, ZYX, PPP2R2A, MT-CO2, NUCB1, TIMM10, GET4, XPNPEP1, BZW2, SSRP1, VPS29, IPO5, FNBP1, CDV3, CTPS1, PRDX1, NSUN2, RPS8, CHCHD2, SKIC8, NCBP1, UQCRB, NIPSNAP2, PPIC, TRIP13, WDR18, PCBD1, QDPR, PSMD9, EPB41L3, SRP68, ATP5F1A, TMEM43, NT5DC1, ATP6V1B2, SUGT1, TIMM13, SLC4A1AP, XRN2, TRA2A, SRSF6, MTPN, EFL1, DHCR7, PCNA, RRAD, NCAPG, S100A7, AHCY, TFG, PDHA1, MAP4, HADHB, IARS1, TMED1, CNBP, APBB1IP, SNRPD1, PROCR, P4HA1, UGP2, SEH1L, PGLS, ALDH1B1, CLPB, LPCAT1, PSME3, RHEB, HIBCH, FDX1, RDH11, SS18, USP39, RPA1, VTA1, EIF3A, ERAP2, HM13, NIFK, YWHAE, EXOSC3, HPRT1, EEF2, CNOT12, PA2G4, NAPG, PLOD3, SFN, GMPPA, MACROH2A1, LYRM7, SNX8, RPN1, WDR1, FKBP10, LYPLA1, SGTA, FLOT1, MRPL15, SAE1, HSPD1, ERLIN1, NONO, S100A8, SLC1A5, OTUB1, LSM4, DDX42, ANP32A, HOOK3, BKGD, ATP6V0D1, HSP90B1, CD47, HMGCS1, YRDC, CAPZB, EIF3L, MCM3, NDUFA13, TRIP10, MCTS1, UHRF1, PDLIM5, TAPBP, ISOC1, PLS3, ARL6IP5, LRRC40, LTA4H, DSG1, PITPNB, UQCRC1, THRAP3, ANAPC15, CKB, DLST, EWSR1, HIP1R, AP3D1, ASNS, FTL, LYZ, PRDX3, WASHC2A, PIP4K2A, IGF2BP3, MVD, THOC6, NPC1, PFKM, HNRNPUL2, TRMT61A, POLDIP2, PRKDC, RAB14, EEF1A1, ITGA3, DYNC1H1, KLC1, SF3B4, G3BP2, RPS23, NPM1, MYL12B, HK2, MELTF, LGALS3BP, GNG12, SLC25A24, SERPINB12, PRKCSH, IDH3B, SUPV3L1, FARSB, CRTAP, IGF2R, NUP153, PIR, FLNB, CHMP5, CCNB1, CCT3, CBX1, CDC37, GOLGB1, BIN1, SPAG1, RPL10A, CORO1B, MDH2, NPC2, LIN7C, SEPTIN2, RCN2, SRSF7, DHRS7, DDX39A, MAPRE1, NHERF1, GNAI2, LARS2, DDX23, DRG2, CPPED1, AP2B1, TRAPPC4, ATP6V0C, MESD, MRE11, ITPA, MANF, EIF3B, NLE1, CHD4, COL6A2, HINT2, GLT8D1, RPLP0, RPE, ROCK2, MYH10, EIF3H, UFD1, DNAJB4, MAVS, DDRGK1, SAP18, HIBADH, RPL10, RABGGTB, TBCD, RELA, SNX5, TIMM9, STX5, STX7, EIF2S1, RPL29, USO1, CAVIN1, PHB2, EIF3M, NTMT1, HNRNPD, ENDOG, EIF5B, PCK2, TOMM40, GSTK1, TALDO1, CSRP2, PPM1G, RAB6A, FSCN1, TUT1, GFM1, EFTUD2, IRGQ, CAD, TJP2, CNP, NFS1, AASDHPPT, SNTB2, ELAC2, EIF3D, NOP58, RAB21, CCT8, PMPCB, CAPN1, DSP, MTHFD1L, TMEM205, WARS1, OXCT1, PAPOLA, MAP2K1, FXR1, RPS6KA4, RPS6KA3, RALA, RPL27, HEBP2, PDCD6IP, RPS6, SAFB, ALYREF, SEC61A1, ARF3, KPNB1, VDAC2, CTBP1, H1-5, HMOX1, RNMT, TPT1, H2AC20, EIF2AK2, IK, BYSL, RHOC, PTGES3, SH3GLB2, TOR1AIP2, DHX9, LMNB1, PRDX2, SLC3A2, MRPL23, BCAS2, AQR, TXNL1, DDX5, RCC2, PUS7, SMTN, EIF3G, ANXA2, FKBP8, SART3, AKR1B1, NAT10, AKT1S1, MCM6, CNN3, YWHAZ, CTNND1, PSMC4, GTPBP4, MIA3, AK2, CCDC6, FKBP3, HSD17B4, ITGA6, RRAS2, SLC7A5, NUP88, SNX12, RPS15, TSN, PPIF, MRPL24, TUBB3, LAMTOR1, ACLY, TUBA4A, SH3GLB1, PMM2, ATP5F1B, EIF3I, ARF6, RANBP1, YARS1, RPS12, PRMT1, ATIC, SUMF2, SNX6, CORO1A, FKBP4, CD59, GCLM, NSFL1C, DDX41, POLR1C, HDAC1, HNRNPM, CSTF2, UGDH, IARS2, ARPC3, RPS10, BCLAF1, HGS, SDCBP, CYTH3, RPS17, MRPL1, ERH, PFDN1, HARS1, HINT1, SEC24C, CAPRIN1, UBQLN1, RPS15A, SAAL1, NFU1, TAX1BP3, CHCHD4, ACTB, KPLCE, C19orf25, LGALS7B, GALK1, CEP55, SND1, STT3B, PTPN1, VAPA, EDC4, PSMB6, PRDX6, CEP250, HSPA4L, GLRX, NUCLEOLIN, ERP29, SCARB2, BASP1, BAIAP2, DCTN2, HNRNPL, SMARCC1, PNP, PCNP, VPS4A, ITGA2, HDLBP, STK10, COA7, RAB3B, LARS1, FOSL1, COQ9, LAMP2, RPS14, HGH1, TUBB4B, SEC24A, SEPTIN11, ATP1B1, EPB41L2, UFL1, HLA-A, NDUFAF2, MRGBP, RPS9, CAPNS1, SEC13, VPS26A, MAGEB2, CD276, PHB1, PRAMEF1, SEC16A, HSPH1, RPL14, RBM4, ERAL1, GNB2, CD109, ABHD12, NUP160, CARS1, BAX, DUT, LOC102724023, POP1, EIF2S3, LGALS1, TMX1, MAIP1, PGRMC2, BCL2L1, FUT8, PSME3IP1, NDUFA8, CSTA, LSM12, SRP19, RAP2C, EPHA2, LAMB1, MIF, ZNF326, EIF2A, GORASP2, SRSF9, PTCD3, EXOSC4, STXBP3, GSDMA, PSAT1, POFUT1, MPZL1, QKI, TMED9, REXO2, GSDME, HSPA9, HSP90AA1, FLNC, ABHD14B, TAB1, CHERP, PRPF6, COPA, PPA1, ALDH18A1, LUC7L2, SCFD1, RAB10, PSMA6, RPS4X, CCAR1, KARS1, CLIP1, RPRD1B, TRIM25, BPNT2, CKAP4, TXNDC5, PTGES2, STAT1, RPL4, LSM3, LRRC47, MRPS9, EIF4B, XRCC5, MMUT, RBBP7, MRPL3, SLC2A1, COPS5, DNAJB11, H3C12, DNAJC8, PSMC1, ARPC1B, SH3GL1, DDX39B, LNPEP, STT3A, SERPINE1, RPL15, SEC23B, UBA1, GNPNAT1, ENO2, TARS1, CYP51A1, ADGRE5, ILF3, ETFB, GRHPR, EIF2S2, GDI2, UBE2V1, CLIC3, MAP7D1, CPNE3, PIN4, MRPL49, PES1, GOT2, EFHD2, PLCB3, AP2M1, SRSF3, ZC3H14, EIF5A, TRAF1, ADRM1, HSPE1, YBX1, S100A10, HNRNPH1, PTMA, CTTN, RAVER1, MACF1, ACSL3, ABCF3, GNPDA1, TOMM22, RRAS, HNRNPR, ACAA2, RPL7A, DST, ACADM, MAT2A, ITGA5, PPP1R13L, RPS18, U2AF1, PSMB1, PAXX, GLG1, MOB1A, RPL26, MGST1, VARS1, CCDC86, DARS1, ANXA5, MVB12A, ZNF622, UGGT1, APIP, ATP2B1, TBC1D15, CCDC22, WDHD1, MPST, GOLPH3, PSMD13, GLO1, PURB, NAGK, L3HYPDH, PAF1, MAPK1, DDB1, MRPS7, ATP5F1D, PRIM2, TUBB2A, MAT2B, SARNP, MYOF, RIMOC1, PVR, PATL1, HCCS, PRPF3, EPS15L1, GCN1, PSMD12, RTCB, PDHB, GMPS, SFPQ, PRPF8, NOB1, CDH2, PSMD3, GFUS, WDR12, RPL30, PAFAH1B3, H2AX, GPI, PODXL, MRPL38, SNX1, ATL3, KHSRP, AMPH, ACTN1, MATR3, PALM2AKAP2, PPIH, NUP43, AMPD2, BTF3L4, SF1, MCCC2, ARL3, PSMA7, ITGAV, ACOT9, ANXA1, SF3A1, NAP1L1, NME2, ACSL1, NDUFS3, GATAD2B, HSBP1, CSN2, RPL38, RPL18, CDC73, FAM50A, C3, TM9SF2, NUDCD3, HSPB1, UBQLN2, ATP5PB, ACTC1, SRI, PRKAR2A, PYGL, DYNC1I2, CALM1, CAPN2, NUDT5, THOC2, GOLGA3, SDHB, SPRYD7, GNB1, SRP9, NRP2, PDCD6, CUTA, SEPTIN7, MBNL1, PRDX4, PHAX, CPT1A, RAC1, CADM1, TOMM70, TGFBI, SF3B3, DCD, ST13, ATP5MK, VMA21, CNN2, PSME1, HSPA5, TXLNA, SNRPE, EHD2, PCBP2, NSF, SCAMP3, WDR82, ISCA2, ESYT2, USP10, PPIL1, ARPC1A, DSC1, USP7, H2BC13, PFKL, RPL31, GLOD4, SUCLG1, FEN1, VAT1, HKDC1, EHD4, RPA3, ATP1A1, CKAP5, PEF1, RPF2, HLA-C, ACO1, TIMM50, SLK, TUBB, SSB, EPHB2, GRSF1, THUMPD3, CD151, TPD52, DHCR24, PLP2, RPS24, APMAP, CTSL, P4HB, F3, PSMD1, GALNT2, CHMP4B, SNRNP200, NUP98, RBM10, PNPLA6, PACSIN2, TMOD3, PTDSS2, CLNS1A, TRIT1, STX8, TBCB, NENF, EIF3E, FLNA, SERPINH1, PGAM5, DENR, ACTR1A, MCAM, BCAT1, UMPS, SF3B6, CAPZA1, SBSN, COL6A1, RPL5, GATAD2A, COX5A, HNRNPU, BCAP31, PPP1CB, PRKAR1A, TMEM33, TBCA, PSMB8, LSM8, SEC11A, NCAPH, TMEM109, NUP93, SPTLC2, MSN, MCM2, TMEM123, RBM39, ISY1, CCDC47, NOSIP, RAE1, SSR3, APRT, LMF2, CCT6A, PALLD, PXN, ZMPSTE24, SNRNP70, PPP2R1A, ZC3H15, HNRNPF, ECH1, DNAJA2, ESD, CTSB, IGF2BP2, LGMN, CARM1, SAR1A, LAMP1, PGM2, STAU1, CSDE1, GTF2F2, SNX2, STOML2, FDPS, MAN2A1, NCDN, TIMCC, COPB2, RPIA, MCM5, SQLE, BLOC1S2, MYH9, PYCR1, DNAJC3, CD9, DARS2, VAMP8, MTAP, PFAS, RPL22, TP53RK, PICALM, NUP37, CTNNBL1, LETM1, RPS21, NFATC2IP, PSMA5, RPS28, RIN1, PSMD14, ELAVL1, CT47A12, PHGDH, CYB5B, UPF1, TM9SF3, CLUH, RANBP2, LSM5, ABCF1, NAA15, RPS27A, OAT, AK1, GANAB, MOGS, NAXE, HEXB, PEBP1, DIS3, HK1, UBE2D3, CSNK2A1, SRPRA, GSN, SRSF2, EIF4G2, CACYBP, PSMB5, RHOA, TMSB4X, CDC42, ERP44, FAH, PITPNA, COPE, CDK7, CLPTM1L, RAB32, NASP, DDX19A, SMNDC1, GBE1, ARFGAP1, RRP8, PSMB3, SRSF10, PCMT1, ECPAS, CBR3, PAFAH1B1, AP2A1, RARS1, NUBP1, OPTN, BST2, CLIC1, CPSF6, TPM4, TRA2B, SUCLA2, PAIP2, NANS, CSPG4, STXBP1, EXOSC6, UBL4A, HNRNPA1, PSMG1, ACAD9, CLTB, SLC27A4, CD44, METTL3, PPP1R12A, AK4, HTRA2, GEMIN5, SSBP1, IQGAP1, PDXK, ARMC6, MRPL11, PSMD11, CDK1, CDSN, TRIO, PFN2, RANBP3, EXOSC9, SEPTIN9, TOMM34, ENO1, NME7, CYFIP1, PRP4K, RPSA, CRYZ, NRP1, BID, TRMT1, HNRNPA3, HNRNPAB, NFKB1, BICD2, FKBP2, CALML5, SPRR2E, EXOSC5, SF3B2, YKT6, DPF2, PTTG1IP, MICAL2, NME1, GSTP1, STUB1, NECTIN2, TXNDC12, SPARC, DPP9, TPM1, AHNAK2, KPNA4, TWF1, ARL2, FKBP9, NUBP2, MVP, UBE4A, SSR4, LRRFIP1, DHFR, NUP155, DKC1, SCAMP1, NIBAN2, ECHS1, GTF2F1, CDK5RAP3, H2AZ1, U2SURP, CYC1, MAP1S, SYMPK, PAICS, ATL2, ARHGDIA, MIX23, LRRD1, MRPL2, OTUD6B, SMC3, ARL1, YLPM1, FLG, XPO5, CLPX, SEPTIN10, ETFA, GNAS, NOP2, SFXN1, C11orf68, P4HA2, RAD50, IDH3G, HMGB3, AZGP1, CSRP1, BOLA2B, PSMB9, OGA, PSMA4, POLR2B, MTDH, RPS25, ARPC4, RPL8, STMN1, DPYSL2, CAT, CSN1S1, WDR77, ACSL4, CALR, CYB5R3, HMOX2, NXN, DAG1, NHERF2, RPS3A, EMD, GFM2, LRRC59, TTLL12, EIF4EBP1, RPS26, FAF2, MAPK3, RAB9A, SNRPG, FABP5, MRPS25, S100A11, SRSF11, ARL8B, SERPINB3, TP53, RPL37A, MPDU1, RAB5C, PFKP, TPX2, TAP2, OCLN, AIMP2, PDIA3, UQCRH, PSMA1, H1-2, RPL27A, SLC39A14, PARK7, RUVBL2, HSD17B10, JUP, GINS4, FUBP3, CDCP1, GET3, AGTRAP, H3-7, HSP90AB1, MRPL46, CNPY2, MAGT1, PPIA, SPAG9, LGALS8, GSS, BUB3, HNRNPC, EPS8L2, HNRNPK, STIM1, CTSA, SRRT, IDH1, ISM1, CLTC, EHD1, SNRPD2, DLGAP4, RBM14, SEC22B, SUPT16H, DBR1, RPL7, ATP5ME, CTAG1B, CDC5L, ZG16B, TP53BP1, ZFP91, BLVRA, MTHFS, HNRNPDL, DNAJC7, GOT1, MBOAT7, WBP11, PKM, PSPC1, ARFIP2, INF2, CISD2, PDCD5, PLIN3, NCKAP1, NIPSNAP1, RPN2, PRPF31, PLOD2, ACTN4, TFRC, PAFAH1B2, ABHD5, KPNA2, L2HGDH, UBA6, DNMT1, RBMX, NDUFV2, DBI, MRPS23, YWHAH, MTCH2, UBFD1, SRRM2, RCC1, P3H1, PDCD2L, UBE2G1, PTBP1, PYCR2, GRPEL1, ACAT2, JUN, DNAJC2, PYCR3, AXL, CCT2, TIMM8A, GLRX5, TPD52L2, FUBP1, SNRPD3, PLEKHO2, HEBP1, SRP14, LMAN1, RPL36A, SPCS2, UBE2N, SLC25A11, CWC15, SPR, DSTN, RUVBL1, OGFOD1, UBXN4, AHNAK, NCSTN, RAD23B, ILK, NADK2, RAB11A, PSMB4, DEK, P3H3, ACAT1, SPCS3, CLPP, DNAJB6, PGRMC1, SMC1A, RRM1, ATP5PD, SLIRP, PSAP, ZFR, UBA3, TPP2, SUMO2, EEF1G, ADK, COL7A1, GGH, HYOU1, BAG6, NDUFA2, STIP1, PRPS2, TXN, NOL10, SCRN1, SEPTIN8, RNH1, PSMD4, TPR, LZTFL1, DNAJC10, GPKOW, CDA, TAGLN2, TMCO1, GDI1, TXNDC9, PPP2R5D, YTHDF3, RAB2A, PARP1, RPS20, CHMP4A, SEC23IP, ATP6V1E1, COPS2, YWHAQ, ADAR, PSMC6, NRDC, GIPC1, IDH2, TYMP, CBR1, LAMC1, ATAD3B, PEA15, AHSA1, TTC1, SLC25A5, ELOC, AIP, PDLIM7, PTRH2, AFG3L2, NOMO3, DECR1, GSPT2, ETHE1, LMAN2, PPP1R14B, CSN3, HMGB2, RBM25, ASAH1, AGFG1, BLMH, VPS16, MTHFD1, RPL35, NUDT21, GGCT, SERPINB2, GNE, RACK1, PDLIM1, TOR1AIP1, PGK1, SMC2, UBAP2L, DNAJB1, DDX6, HNRNPA0, ECI1, EIF5, RPS29, MME, ACO2, CMC1, ERMP1, RPL17, AP3B1, ELOB, LMNB2, TGM1, CCN1, PRMT3, DDX46, RCN1, MYO1C, GNAI3, TLN1, MDH1, AKAP12, MCM7, COMMD9, ARF5, UROD, AIFM1, PSMD5, SDC4, PSMD2, CS, AARS1, TES, SRM, TWSG1, RIC8A, CIAPIN1, PTK7, SCARB1, IDH3A, SEPHS1, SH3KBP1, CPSF1, TOP2A, DCTN5, NMNAT1, PFDN2, NARS1, MAOA, PPP2R1B, HNRNPUL1, TUBG1, SNW1, LARP4B, MRI1, CNDP2, ARPC2, GRB2, TOR1B, SLC25A3, NCAPD2, IFI35, SRP72, CAV1, SEC63, KPNA6, ERAP1, COPZ1, RAB5A, CAST, IKBIP, EIF3J, TCP1, SEC23A, DPH2, CSNK1A1, ALDH9A1, PSMD8, NMT1, SURF4, LRPAP1, LTV1, PRKAA1, CD70, PDCL3, PPME1, MET, CD274, ANXA7, LRPPRC, MAFF, SSR1, RPL23, PLAU, FBL, ACOX1, YWHAB, GLRX3, ASPRV1, ARAP1, UCHL3, HCFC1, ANXA6, PSMD6, SOD1, FAHD2A, MRPS27, LCN1, EZR, VIM, U2AF2, FARSA, TXNRD1, EPRS1, SHMT2, PFDN6, DDX1, S100A9, ACTR3, MRPL21, SCOC, DBNL, SUB1, PLEC, SART1, ATP5F1C, RPL21, RBM22, TRMT10C, UPP1, NDUFB4, NT5E, SMC4, TUBB6, APP, PI4K2A, LIMA1, TNFAIP2, VDAC3, DDX21, SBDS, RAB18, CMPK1, CTH, SCYL1, PRPSAP1, PSMB2, COMT, TM9SF4, TSLIG3B, PSMD7, ABCF2, COMMD10, SMARCA2, ATXN2L, GYG1, SLC25A1, RIF1, WASF2, NDUFA6, ENY2, HSD17B12, C1QBP, DLD, RPL11, NPLOC4, PC, SPAG7, KIF5B, UAP1L1, PSMG2, SDHA, EMC2, RRAGC, NSDHL, PACSIN3, DFFA, MTCH1, SON, ADPRS, SLC2A3, RBM42, TMSB10, NRBP1, EEF1A2, UTRN, NAP1L4, ARCN1, CDC123, APEH, OLA1, MYO1B, CORO1C, ASPH, GLUD1, SKP1, FDFT1, IDI1, VAMP7, SMAD3, EIF4A1, ATP5PF, MRPL4, FASN, DDI2, PDXDC1, CEP43, ABHD11, PDAP1, MARS1, DYNLL1, IPO4, EIF4H, EMC7, TPI1, VDAC1, NFKB2, FAF1, UBAP2, HSDL2, PQBP1, ZNF638, TIPRL, FGD6, PRNP, HSPA4, TNPO1, NCLN, UBE2L3, PPID, ADH5, MRPS24, MRPS35, SMS, EIF3F, YARS2, EGFR, NUCB2, JPT2, FGF2, DYNC1LI2, RIDA, PPT1, MYO6, RBM3, AHCYL1, COX5B, RPL18A, PLD3, OPA1, COPS8, PSMA3, NDUFAB1, SHMT1, B4GALT1, ME2, NUMA1, TJP1, PABPC4, TSPY9, UBR4, UQCRC2, FAM91A1, MRPS28, SNRNP40, RCN3, CCT5, HSPA8, SOD2, MRPS34, NAMPT, SUMO1, ABI1, FOXK1, PIGS, RBM12, GRN, RPS19, CYCS, CHMP1A, CTSD, SRSF1, PRCP, AMIGO2, CAP2, EEF1B2, CAVIN3, RPL19, CAP1, FAU, NCBP2, COPS3, GON7, DHX15, RRAGA, RECQL, TRIM28, PEPD, COPG1, ANXA11, MYG1, RAP1A, RAB8A, DOHH, PTPN23, FASTKD4, SPTBN1, COPB1, METTL1, SF3B1, PPP1CA, MRPL39, GSPT1, RBM8A, RPS16, ALDOC, IGLL5, CPSF7, LUC7L3, RAB1A, PAGE5, PUF60, BCL2L13, MTA2, GAPDH, LDHA, RPS3, DDOST, DDX3X, H1-4, PON2, CPNE1, NUTF2, HADHA, CIRBP, ATP5PO, TSG101, PSMC3, ATP2A2, UBE2K, GSTO1, PRRC2C, SEC31A, UAP1, DDX27, ACP1, MRPL16, ELP1, ARFGAP3, DAP3, SRP54, HLA-B, GLS, XRCC6, TMEM14C, ZNF706, EIF1, PRPF40A, ACOT2, DIAPH1, PLIN2, PMPCA, GRIPAP1, RSL1D1, MARCKS, AIMP1, RPS5, IMPA1, ERLIN2, BCCIP, DBN1, HSPA1A, ZPR1, LTF, MAP1B, CDK6, MRPL37, MAPK1IP1L, API5, CANX, CSTB, UCK2, SLC12A6, MRPL12, KHDRBS1, SLC16A3, CFL1, OGDH, QPRT, KIF2C, NRAS, ATOX1, PNN, RPL28, MLEC, MAGOHB, DCTN1, GNL3, EXOSC7, ALDH2, NMD3, IGBP1, COX6C, EIF6, HDGF, H4C16, SAP30BP, RAB13, COX4I1, LSM7, PTPN11, MTREX, PGP, ANXA8, IMPDH2, LAMTOR5, BLVRB, SNX3, CSE1L, ERGIC1, CCAR2, PDLIM4, NDUFS1, SUPT5H, PCBP1, SNRPF, TPBG, AP1B1, MRPL19, ITGB1, RPL3, TNIP1, MRPL14, UBXN1, RPLP2, IFT25, TFAM, TUBA1C, RRM2, DNAJA3, VCP, VBP1, CALD1, SLC25A6, NDUFA10, NUP214, PCYOX1, DHX30, RAB7A, COPS4, EEA1, TGM3, GFPT2, B2M, LGALS3, LAMB3, PML, NAPA, ADSS2, GINS3, MRPL44, DNM2, COTL1, RPL6, BOP1, RBBP4, RPL12, PRKACA, MYDGF, ALB, GOLGA4, PSME2, AK3, NAA50, F11R, FTH1, ZC3HAV1, GRWD1, FAM3C, GNS, SCCPDH, FLG2, EEF1D, ATP1B3, ERGIC3, CAND1, CLIC4, SEC61B, PURA, HNRNPA2B1, PRPS1, BSG, EIF4E, CIAO2B, S100A6, G3BP1, CD2BP2, PIH1D1, XPO1, RO60, NUP210, COXFA4, FLII, RPS27, RPS7, PRKRA, CFL2, ANO6, EMG1, RPL23A, LBR, CNN1, SNRPB, RPL13, DYNLRB1, RER1, NCEH1, STAM, NUDC, ATP6V1A, RPL35A, PLPBP, ERO1A, TRMT6, ECHDC1, MUCL1, RPS11, TKT, SARS2, EXOSC10, TOMM20, COPS6, SORD, TXNDC17, MVK, ANXA3, SHTN1, DYNC1LI1, TRAP1, FTSJ3, RANBP6
